Paper: PMC2835809
Source: Rummagene, which extracts columns of genes from supplementary tables. Genes are given as human symbols even where the study used another organism, and not in the table's order.

Column: v1.xml-Table_1-Gene
Genes (7): GAPDH, COL2A1, SOX5, SOX6, TNFSF11, SOX9, TNFRSF11B
